Paper: PMC10243954
Source: Rummagene, which extracts columns of genes from supplementary tables. Genes are given as human symbols even where the study used another organism, and not in the table's order.

Column: CIN2023-7091407.pdf-21-Gene
Genes (20): CTNNB1, PTGS2, TNF, NRXN1, EDN1, PPARG, MMP2, MPO, CASP8, HTR2A, AKT1, DRD2, FOS, COL3A1, GJA1, COL1A1, RETN, MAPK3, IL1B, TLR4

Column: CIN2023-7091407.pdf-23-Gene
Genes (19): INSR, TP53, NOX5, NOX1, SOD1, NCF4, IFNG, TGFB1, MPO, NOX4, CAT, DUOX2, DUOXA1, AKT1, NCF1, NOS3, CYBA, F2, CYBB

Column: CIN2023-7091407.nxml--Gene
Caption: the inhibition constant (Ki) ranged from 0.57 × 10−3 to 175.26 μmol/ml (Figure 3(c), **Table 2**  Results of molecular dockingAKT1PIK3R1ESR1MYCNR3C1IL1BTP53ERRB2CAV1ARIGF2ALBCTNNB1
Genes (12): NR3C1, IL1B, CAV1, AR, MYC, AKT1, TP53, ESR1, PIK3R1, IGF2, CTNNB1, ALB
